Paper: PMC8389577
Source: Rummagene, which extracts columns of genes from supplementary tables. Genes are given as human symbols even where the study used another organism, and not in the table's order.

Column: biomedicines-09-00908.nxml--Abbreviation
Caption: CVD risk factors showed that 28 plasma biomarkers remained significantly associated with plasma osteopontin (**Table 3**)  Relationship between plasma osteopontin and each of the 40 cytokines that were most strongly associated with osteopontin in model B. Significant p-values after Bonferroni adjustment (p = 5.88 × 10−4) are highlighted in grey. All proteins were ln-transformed, and then transformed to a SD scale. n = 652. Table sorted by p-value. ci = confidence intervalSPP1CSF1AGRPTNFRSF10BTNFRSF1ATNFRSF1BFGF23GDF15IL6ESM1ADMCTSLPLAURCD40LGPGFF2RHGFEBI3THBDMMP7MMP12HAVCR1CHI3L1TNFRSF11BIL16SPON1FASS100A12VEGFAIL1RNCX3CL1NGFCXCL16NPPBMMP3TFIL8TNFSF14MUC16CCL20SIRT2
Genes (41): S100A12, CTSL, MUC16, CD40LG, CCL20, SPP1, IL1RN, TNFRSF11B, IL16, HAVCR1, TF, F2R, CXCL8, MMP7, VEGFA, EBI3, TNFRSF1B, NPPB, MMP3, THBD, CHI3L1, MMP12, ADM, SIRT2, TNFRSF10B, PGF, ESM1, TNFSF14, SPON1, NGF, TNFRSF1A, IL6, CX3CL1, GDF15, HGF, FAS, CXCL16, PLAUR, CSF1, AGRP, FGF23
